Gene lists read by software from the paper's tables and supplementary files (Rummagene). Names were converted to human gene symbols, whatever the organism studied; row order is not kept.

Genes (18): CCL1 CCL15 CCL22 CCL7 CCL8 CSF1 CXCL9 EGF IGF1 IL13 IL2 IL4 IL5 KITLG LEP PDGFB THPO VEGFA
Column: oncotarget-06-34475.nxml--ASC-secreted_factors_1
Caption: mesenchymal stem cells are a source of many secreted cytokines, chemokines and growth factors [1**3**]  Cytokines/chemokines/adipokines in the supernatant of ASCsIL-2CCL8IL-4CCL7EGFIL-5IGF-ICCL22CSF1CXCL9GM-CSFCCL15thrombopoietinVEGFIL-12SCFPDGFBCCL1IL-13leptin

Paper: PMC4741467
